Source: Rummagene, which extracts columns of genes from supplementary tables. Genes are given as human symbols even where the study used another organism, and not in the table's order.

Genes (8): FECH, FOXA1, HNF1A, HNF1B, SMARCB1, STAT1, STAT6, TNF
Column: 204_2016_1694_MOESM5_ESM.docx-7-Upstream_Regulator
Caption: Supplementary material 5 (DOCX 94 kb)

Paper: PMC5225178
